Paper: PMC4752995
Source: Rummagene, which extracts columns of genes from supplementary tables. Genes are given as human symbols even where the study used another organism, and not in the table's order.

Column: OMCL2016-5026984.nxml--NOX_isoform
Caption: and specific inhibitors are powerful tools for exploring the roles of different NOX isoforms (**Table 1**)  Published studies on genetic absence or pharmacological inhibition of NOX in strokeNOX1NOX2NOX4tMCAOICHSAH
Genes (5): ACSM3, COL4A2, NOX1, NOX4, CYBB
